Source: Rummagene, which extracts columns of genes from supplementary tables. Genes are given as human symbols even where the study used another organism, and not in the table's order.

Genes (9): ACTA2, BTG2, FAS, FDXR, GAPDH, HMOX1, RPS27L, SULF2, TCEAL1
Column: fgene-08-00208.nxml--Gene
Caption: Japan. The sequences of primer sets used in this analysis were shown in Table **1**  Primers for p53 target genesp21FASDNAJC15,p53pre-mRNA of p53BTG2SULF2HMOX1RPS27LACTA2FDXRGAPDH

Paper: PMC5879451
